Gene lists read by software from the paper's tables and supplementary files (Rummagene). Names were converted to human gene symbols, whatever the organism studied; row order is not kept.

Genes (1433): A2M A4GALT AARS1 ABCA1 ABCA2 ABCA5 ABCA7 ABCA8 ABCB1 ABCC1 ABCC2 ABCC4 ABCC5 ABI3BP ACAA1 ACE ACHE ACKR3 ACP2 ACTB ACTN1 ACTN4 ACVR1 ACVR2A ACVR2B ADAM10 ADAM12 ADAM15 ADAM17 ADAM19 ADAM22 ADAM8 ADAM9 ADAMTS15 ADAMTSL4 ADCY3 ADCY6 ADCY7 ADCY9 ADGRA2 ADGRA3 ADGRE2 ADGRE3 ADGRE5 ADGRF1 ADGRF5 ADGRG1 ADGRG2 ADGRG6 ADGRL2 ADGRL4 ADORA1 ADRA2A ADRA2C ADRB2 AEBP1 AGPS AGRN AGTR1 AGTR2 AHSG AKAP11 ALCAM ALPL ALPP AMBP AMIGO1 AMIGO2 ANGPT1 ANGPTL1 ANGPTL2 ANGPTL4 ANO5 ANO6 ANO9 ANPEP ANTXR1 AOC3 APCDD1 APLF APLNR APLP1 APLP2 APMAP APOB APOD APOH AQP1 AREG ARSB ARSF ARSL ASAH1 ASIC1 ASPH ASPN ATF6B ATG9A ATL1 ATP1A1 ATP1A3 ATP1B1 ATP1B2 ATP1B3 ATP6AP1 ATP6V0A1 ATP6V0A2 ATRAID ATRN ATRX AXL B3GLCT B3GNT2 B4GALT3 B4GALT5 B4GAT1 BACE1 BCAM BCAN BCHE BDNF BGN BIRC6 BMP1 BMPR2 BPNT2 BRI3BP BSCL2 BSG BST1 BST2 BTD BTLA BTN2A1 BTN3A3 C11orf24 C1QTNF2 C1orf159 C3 C4A C4BPA C4BPB C6orf120 CA12 CACHD1 CACNA2D1 CACNA2D2 CACNG6 CADM1 CADM2 CADM3 CADM4 CALCRL CALR CALU CANT1 CANX CAPNS1 CASD1 CASP7 CCDC126 CCDC80 CCR4 CCR7 CCT4 CD101 CD109 CD14 CD151 CD160 CD163 CD164 CD180 CD19 CD1B CD1C CD1D CD2 CD200 CD200R1 CD22 CD226 CD244 CD27 CD274 CD276 CD28 CD302 CD33 CD34 CD36 CD37 CD38 CD3D CD3G CD4 CD40 CD40LG CD44 CD46 CD47 CD48 CD5 CD53 CD55 CD58 CD59 CD6 CD63 CD68 CD69 CD7 CD70 CD72 CD74 CD79A CD79B CD80 CD82 CD83 CD84 CD86 CD96 CDC50A CDC50B CDCP1 CDH1 CDH10 CDH11 CDH13 CDH15 CDH17 CDH19 CDH2 CDH3 CDH4 CDH5 CDH6 CDH8 CDH9 CDON CDSN CEACAM1 CEACAM6 CEACAM8 CELSR1 CELSR2 CELSR3 CEMIP2 CERCAM CERS2 CERS6 CES1 CFH CGN CHGA CHL1 CHPF2 CHRNA3 CHST11 CHST12 CHST3 CHST6 CHST7 CHSY3 CLCA2 CLCN2 CLCN6 CLDN12 CLDND1 CLEC12A CLEC14A CLEC17A CLEC1A CLEC1B CLEC2B CLEC2D CLEC5A CLMP CLN3 CLN5 CLPTM1 CLPTM1L CLTC CLU CMKLR1 CNNM2 CNNM3 CNNM4 CNR2 CNTFR CNTN1 CNTN3 CNTNAP1 CNTNAP2 COL11A1 COL12A1 COL14A1 COL1A1 COL1A2 COL26A1 COL2A1 COL3A1 COL5A1 COL5A2 COL5A3 COL6A1 COL6A2 COL6A3 COL6A5 COL6A6 COL7A1 COLEC12 COLGALT1 COLGALT2 CP CPD CPM CPQ CPVL CPZ CR1 CR2 CRB2 CREG1 CRELD2 CRIM1 CRLF1 CRLF2 CRTAP CSF1 CSF2RA CSF2RB CSPG4 CSPG5 CTNS CTSA CTSC CTSD CTSK CTSL CTSV CXADR CXCL16 CXCR1 CXCR3 CXCR5 CYBB CYSLTR1 CYTH1 DAG1 DBH DCBLD1 DCBLD2 DCHS1 DCN DCT DDR2 DGCR2 DISP2 DKK3 DMTF1 DMXL2 DNASE1L1 DNER DPEP1 DPP4 DPP7 DPY19L4 DSC2 DSG2 DYNC2H1 ECE1 EDEM3 EDNRA EEF1A1 EEF1D EFCAB14 EFEMP1 EFNA1 EFNA4 EFNA5 EFNB1 EFNB2 EFNB3 EGFR ELANE ELAPOR2 ELFN1 ELFN2 ELOVL4 ELOVL6 EMB EMC1 EMILIN1 EMILIN2 EMP1 EMP2 EMP3 ENG ENO1 ENPEP ENPP1 ENPP3 ENPP4 ENTPD1 ENTPD2 ENTPD7 ENTREP3 EOGT EPCAM EPDR1 EPHA1 EPHA2 EPHA3 EPHA4 EPHA5 EPHB1 EPHB2 EPHB3 EPHB4 EPX ERAP1 ERAP2 ERBB2 ERBB3 ERGIC2 ERLIN1 ERMP1 ERO1A ERO1B ESAM EVI2A EXTL2 EXTL3 F11R F13A1 F2 F2R F2RL3 F3 F5 FAM171A1 FAM171A2 FAM174A FAM174B FAM20B FAM234A FAM234B FAP FAS FAT1 FAT3 FAT4 FBLN2 FBN1 FBN2 FCAR FCER2 FCGR1A FCGR2A FCGR2B FCGR3A FCGR3B FCGRT FCRL2 FCRL3 FCRL5 FCRL6 FGA FGB FGFR1 FGFR2 FGFR3 FGFR4 FGFRL1 FGL2 FICD FKBP10 FKBP14 FKBP7 FKBP9 FKRP FKTN FLG2 FLNA FLRT1 FLRT2 FLT1 FLT3 FLT4 FN1 FNDC5 FOLR1 FRAS1 FREM2 FSTL1 FZD4 GAA GABRA2 GABRB3 GALNS GALNT1 GALNT11 GALNT17 GALNT5 GAPDH GAPDHS GBA1 GDF15 GDPD5 GFRA1 GFRA2 GGCX GGT1 GGT5 GGT7 GLA GLB1 GLCE GLG1 GLMP GLT8D1 GLT8D2 GMPPB GMPS GNPTAB GNPTG GNS GOLIM4 GOLM1 GOLM2 GP5 GPC1 GPC4 GPC5 GPI GPM6B GPNMB GPR107 GPR132 GPR155 GPR174 GPR176 GPR39 GPR65 GPRC5A GREM1 GRIA2 GRID1 GRIK3 GRN GUSB GXYLT1 GZMH HEG1 HEPACAM HEPACAM2 HEXA HEXB HFE HGSNAT HHIP HHLA2 HLA-A HLA-B HLA-C HLA-DPA1 HLA-DPB1 HLA-DQA1 HLA-DQA2 HLA-DQB1 HLA-DQB2 HLA-DRA HLA-DRB1 HLA-DRB3 HLA-DRB4 HLA-DRB5 HLA-E HLA-F HMCN1 HNRNPK HNRNPU HP HPX HS2ST1 HS6ST1 HSD11B1 HSD17B2 HSP90AA1 HSP90AB1 HSP90B1 HSPA13 HSPA8 HSPD1 HSPG2 HTR1D HTR2B HYAL2 HYOU1 ICAM1 ICAM2 ICAM3 ICAM5 ICOSLG IDH2 IFI30 IFNAR1 IFNAR2 IFNGR1 IGDCC4 IGF1R IGF2R IGFBP3 IGLON5 IGSF1 IGSF3 IGSF8 IKBIP IL10RA IL10RB IL13RA1 IL13RA2 IL17D IL17RA IL17RB IL17RD IL18R1 IL1R1 IL1R2 IL1RAP IL27RA IL2RA IL2RB IL2RG IL36R IL3RA IL4R IL5RA IL6ST IL7R INHBE INSR INTS12 ISLR ITFG1 ITGA1 ITGA10 ITGA11 ITGA2 ITGA2B ITGA3 ITGA4 ITGA5 ITGA6 ITGA7 ITGA8 ITGA9 ITGAE ITGAL ITGAM ITGAV ITGAX ITGB1 ITGB2 ITGB3 ITGB4 ITGB5 ITGB6 ITGB7 ITGB8 ITIH2 ITM2B ITPR1 ITPR3 ITPRIP JAG1 JAG2 JAM2 JAM3 JAML KCNA3 KCNE3 KCNH2 KCNK17 KIAA0319L KIAA1549 KIDINS220 KIR2DL3 KIR2DL5A KIR2DS1 KIR2DS4 KIR3DL1 KIRREL1 KIT KITLG KLRB1 KLRC1 KLRF1 KLRG1 KNG1 KRT1 L1CAM LAIR1 LAMA1 LAMA2 LAMA3 LAMA4 LAMA5 LAMB1 LAMB2 LAMB3 LAMC1 LAMC2 LAMP1 LAMP2 LAMP3 LDLR LEMD2 LEPR LGALS3BP LGMN LIFR LILRA1 LILRA5 LILRB1 LIPA LIPG LMAN2 LMAN2L LMBRD1 LMBRD2 LMF2 LMNA LNPEP LOX LOXL4 LPAR5 LRFN1 LRP1 LRP10 LRP11 LRP12 LRP1B LRP2 LRP4 LRP5 LRPAP1 LRRC15 LRRC25 LRRC32 LRRC4B LRRC8A LRRC8B LRRC8C LRRN1 LRRN4CL LSAMP LTB LTB4R LTBP1 LTBP3 LTBR LTF LUM LY6K LY75 LY9 LYPD3 LZTFL1 M6PR MAN2A1 MAN2A2 MAN2B1 MAN2B2 MARCKS MBTPS2 MCAM MCEMP1 MCOLN1 MDGA1 MEGF8 MELTF MERTK MET METTL9 MFAP3 MFAP3L MFAP4 MFAP5 MFGE8 MFNG MFSD8 MGAT4B MGAT5 MGAT5B MIA3 MICB MILR1 MINPP1 MME MMGT1 MMP13 MMRN1 MOXD1 MPHOSPH9 MPIG6B MPO MPZ MPZL1 MPZL2 MR1 MRC1 MRC2 MRGPRF MS4A1 MSLN MSR1 MST1R MUC16 MUC4 MXRA5 MXRA8 MYH9 MYL6B MYOF MYORG NAAA NAALADL2 NAGA NAGLU NAGPA NAV2 NCAM1 NCAM2 NCEH1 NCLN NCOR2 NCR3 NCR3LG1 NCSTN NECTIN1 NECTIN2 NECTIN3 NEGR1 NELL1 NEMP1 NEO1 NEU1 NFASC NID2 NKTR NLGN1 NLGN2 NLGN4X NMUR1 NOCT NOMO3 NOP56 NOTCH1 NOTCH2 NPC1 NPR1 NPR2 NPR3 NPTN NPTX1 NPTX2 NPY1R NRCAM NRP1 NRP2 NT5E NTM NTN3 NTNG1 NTRK1 NTRK2 NTRK3 NTSR1 NUP210 NXF2 NXPH4 OGFOD1 OGN OLFM1 OLFML2A OLFML2B OLFML3 OLR1 OPCML ORM1 OSCAR OSMR OSTM1 P2RX1 P2RX4 P2RX7 P2RY10 P2RY11 P2RY8 P3H1 P3H4 P4HA1 P4HA2 PA2G4 PACC1 PANX1 PARM1 PBXIP1 PCBP2 PCBP3 PCDH1 PCDH15 PCDH17 PCDH18 PCDH19 PCDH20 PCDH7 PCDH9 PCDHA10 PCDHA11 PCDHA6 PCDHGA12 PCDHGA8 PCDHGA9 PCDHGB1 PCDHGB4 PCDHGB5 PCDHGB7 PCDHGC3 PCDHGC5 PCYOX1 PDCD1 PDCD1LG2 PDE4B PDGFRA PDGFRB PEAR1 PECAM1 PFN1 PGAP1 PGAP6 PHB2 PI16 PIEZO1 PIEZO2 PIGG PIGN PIGS PIGT PILRA PKD2 PKHD1L1 PKM PLA2G3 PLA2R1 PLAT PLAU PLAUR PLBD1 PLBD2 PLD3 PLD4 PLOD1 PLOD2 PLOD3 PLP2 PLPP1 PLPP2 PLPP3 PLTP PLVAP PLXDC1 PLXNA1 PLXNA2 PLXNA3 PLXNA4 PLXNB1 PLXNB2 PLXNB3 PLXNC1 PLXND1 PMEL PMEPA1 PNPLA6 PODXL PODXL2 POFUT2 POFUT4 POGLUT3 POMK POMT1 POMT2 PON1 PON2 POPDC1 POSTN PPIB PPM1L PPT1 PPT2 PRELP PRF1 PRG2 PRKCSH PRNP PROCR PROM1 PROM2 PRRC2C PRSS23 PRSS35 PSAP PTAFR PTBP1 PTCH1 PTGDR2 PTGER2 PTGER3 PTGFRN PTGIR PTGS2 PTK7 PTPRA PTPRB PTPRC PTPRD PTPRF PTPRG PTPRJ PTPRK PTPRM PTPRQ PTPRS PTPRZ1 PTTG1IP PVR PXDN QSOX1 QSOX2 RAB5C RAET1G RALY RAMP3 RCN1 RCN3 RECK RELL1 RERG RET RFNG RHBDF2 RNF13 RNF130 RNF149 ROBO1 ROR1 ROR2 RPL17 RPL18 RPL19 RPL21 RPL27A RPL28 RPL3 RPL32 RPL35 RPL35A RPL37A RPL9 RPLP2 RPN1 RPN2 RPS15A RPS23 RSL1D1 RTN4 RTN4R RYK RYR3 S1PR1 S1PR2 S1PR3 S1PR4 S1PR5 SCAP SCARA3 SCARA5 SCARB1 SCARB2 SCARF2 SCN2A SCN2B SCN4B SCN7A SCNN1D SDK1 SDK2 SEC22B SEL1L SEL1L3 SELL SELP SELPLG SEMA3A SEMA3C SEMA4A SEMA4B SEMA4C SEMA4D SEMA4F SEMA4G SEMA5A SEMA6B SEMA7A SERINC1 SERPINA1 SERPINA3 SERPINB2 SERPINE2 SERPINF1 SERPING1 SERPINH1 SERPINI1 SEZ6L2 SGCB SGCD SGCE SGCZ SIDT2 SIGLEC1 SIGLEC10 SIGLEC12 SIGLEC5 SIGLEC6 SIGLEC7 SIGLEC9 SIL1 SIRPA SIRPB1 SIRPG SLAMF1 SLAMF6 SLAMF7 SLC11A2 SLC12A2 SLC12A5 SLC12A6 SLC12A7 SLC12A9 SLC14A1 SLC15A2 SLC15A3 SLC15A4 SLC19A1 SLC19A2 SLC1A3 SLC1A4 SLC1A5 SLC22A16 SLC22A23 SLC22A4 SLC22A5 SLC23A2 SLC26A2 SLC26A5 SLC26A6 SLC29A1 SLC29A2 SLC29A4 SLC2A1 SLC2A13 SLC2A4 SLC2A5 SLC2A9 SLC36A4 SLC38A1 SLC38A12 SLC38A6 SLC38A9 SLC39A10 SLC39A14 SLC39A6 SLC39A8 SLC3A2 SLC43A1 SLC43A3 SLC44A1 SLC44A2 SLC44A5 SLC45A2 SLC45A4 SLC46A1 SLC4A2 SLC4A7 SLC5A1 SLC5A3 SLC60A1 SLC60A2 SLC6A11 SLC6A14 SLC6A15 SLC6A2 SLC6A6 SLC6A8 SLC6A9 SLC7A1 SLC7A2 SLC7A5 SLC8A1 SLC8B1 SLC9A1 SLC9A7 SLC9A9 SLC9D1 SLCO2A1 SLCO3A1 SLCO4A1 SLCO4C1 SLIT2 SLIT3 SLITRK2 SLITRK3 SLITRK4 SLITRK6 SMO SMPD1 SMPDL3B SNRPD2 SORCS1 SORCS2 SORL1 SORT1 SPANXB1 SPPL2A SPPL2B SPRING1 SQOR SRSF3 SSR1 SSR2 ST14 ST3GAL1 ST3GAL4 ST3GAL5 ST3GAL6 ST6GALNAC3 ST8SIA4 STAB1 STEAP4 STIM1 STS STT3A STT3B SUCNR1 SUCO SULF1 SULF2 SUMF1 SUN1 SUN2 SUSD1 SUSD2 SUSD5 SV2A SYPL1 TACSTD2 TAGLN2 TBXA2R TCTN2 TEK TENM1 TENM2 TENM3 TENM4 TF TFPI TFPI2 TFRC TGFB1 TGFBR2 TGFBR3 THBD THBS1 THBS2 THBS3 THSD1 THSD4 THSD7A THY1 TIE1 TIGIT TIMP1 TLL1 TLL2 TLR1 TLR2 TLR3 TLR4 TLR9 TM2D1 TM2D3 TM9SF1 TM9SF3 TMC7 TMED4 TMED7 TMED9 TMEFF1 TMEM106B TMEM106C TMEM131 TMEM131L TMEM132A TMEM132B TMEM132E TMEM156 TMEM179B TMEM181 TMEM200B TMEM200C TMEM231 TMEM245 TMEM248 TMEM25 TMEM259 TMEM26 TMEM63A TMEM63B TMEM63C TMEM87A TMEM87B TMEM9 TMEM94 TMIGD2 TMPRSS5 TMX3 TMX4 TNC TNFRSF11A TNFRSF11B TNFRSF13B TNFRSF14 TNFRSF17 TNFRSF1A TNFRSF21 TNFRSF25 TNFRSF8 TNFRSF9 TNFSF18 TNXB TOR1AIP1 TOR1AIP2 TOR1B TOR3A TPBG TPI1 TPP1 TPTE TRAP1 TRHDE TRHR TRIL TRPC6 TRPV2 TSHR TSPAN1 TSPAN13 TSPAN14 TSPAN15 TSPAN18 TSPAN2 TSPAN3 TSPAN31 TSPAN33 TSPAN4 TSPAN6 TSPAN8 TSPAN9 TTC17 TTYH2 TTYH3 TUBA4A TUBB TUBB4A TUBB4B TUBB6 TXNDC15 TYR TYRO3 TYRP1 UBA1 UGGT1 UGGT2 UGT1A9 UGT8 ULBP2 ULBP3 UNC5A UNC5B UNC5C UQCRC2 UST VAMP5 VASN VCAM1 VCAN VDAC1 VDAC2 VEGFC VIM VIPR1 VNN1 VNN2 VSIG10 VSIR VSTM1 VSTM4 VTN VWF WDR13 WNT11 WNT5A WNT5B XRCC6 YBX1 YWHAQ ZC3HAV1 ZDHHC23 ZDHHC5 ZNF844 ZP4
Column: 41467_2025_56134_MOESM4_ESM.xlsx-Figure_1a-Unnamed_1

Paper: PMC11751138
